Paper: PMC9527711 (part 1 of 4)
Gene lists read by software from the paper's tables and supplementary files (Rummagene). Names were converted to human gene symbols, whatever the organism studied; row order is not kept.

Column: NIHMS1833590-supplement-2.xlsx-Le-gene
Caption: CD (sCD), 3 acromegaly (GH), 3 prolactinoma, and 3 non-functioning prolactinoma (NFPA) (Figure 1B; **Table S1**)
Genes (230): CXCR4 STK17B GLIPR1 TNFRSF1B GPSM3 SERPINB9 LAPTM5 RHOG SAMSN1 NCF2 RGS10 SRGN NCOR2 LCK HCST TYMP MS4A6A LTB GZMB CD247 ITGB2 BIRC3 CTSW CD86 DOK2 IKZF1 LPXN ACSL1 NCKAP1L TNF CSF1R CD53 CD44 VPS37B EMP3 CCL3 CD48 DOCK8 CYTIP MAP3K8 CD3E MOB1A MAFB LCP1 PRF1 SPI1 ARRB2 LIMD2 PTPRC ARL4C RNASET2 FGL2 C3AR1 CFD CYP1B1 TREM1 EML4 EVI2B ELF1 RNF149 PRDM1 AOAH ZNF267 EHD1 FCGR2A C1QC OTUD1 STK4 UCP2 C1QA PTPN22 CD84 S100A9 CTSS CSTA CRYBG1 TAGAP STAT4 GPR65 RNASE6 CYBA DUSP4 ARHGAP15 NFKBID ZBTB1 MNDA PTGS2 GNA13 CST7 PFKFB3 FCN1 OLR1 CCL4 CLEC2D RILPL2 COXFA4L3 ITGA4 EREG NABP1 CD3G TNFAIP8 PTGER4 C5AR1 IL1B LY86 ZFP36L2 FCER1G SYTL3 ZEB2 EVI2A C1QB NFKB1 BIN2 VCAN STX11 PIK3R1 HAVCR2 CD8A MPEG1 BCL2A1 CD14 CD3D LCP2 HLA-DMB CD83 ALOX5AP NKG7 IL7R SLA CSF3R RASGEF1B RUNX3 CD300E GZMK CD69 FYB1 CD2 CORO1A HCLS1 CXCL8 LYZ PABPC1 GCH1 GNLY LSP1 KLRB1 KLRD1 CLEC7A CCL4L2 TNFSF13B SLC11A1 G0S2 BASP1 FOSL2 LEPROTL1 PTPN7 TNFAIP3 RNF125 DOCK2 RGS1 C1orf162 CD37 HLA-DQB1 CD7 CD68 CCL20 ADGRE5 IFI30 CCL5 APBB1IP CD300A ADGRE2 PLIN2 LST1 PDE4B RAC2 PLAAT4 MS4A7 CCL3L1 TENT5C FCGR3A AIF1 RAB31 MYO1G GZMH PRKCB ABCA1 PLAC8 IL2RG OSM CD52 S100A12 NLRP3 CTSC APOC1 CSF2RA RASSF5 AKNA ICAM3 GZMA GZMM CD4 S100A8 LYN MS4A4A WIPF1 PLAUR NR4A3 IL10RA STK10 RHOH JAML IL1RN PHACTR1 LAIR1 CYBB FERMT3 MSR1 GPR183 IGSF6 CCRL2 PPIF PLEK BTG1 TYROBP BID ITGAX IL1A CD163 FPR1

Column: NIHMS1833590-supplement-2.xlsx-EC-gene
Caption: CD (sCD), 3 acromegaly (GH), 3 prolactinoma, and 3 non-functioning prolactinoma (NFPA) (Figure 1B; **Table S1**)
Genes (859): SLC12A2 CTDSP2 TTYH2 GIMAP4 ASAP1 TSPAN4 SELP FZD4 YES1 TMSB10 CMTM3 TAGLN2 NXN TIFA KCTD12 APOLD1 MID1 MAP3K3 RNASE1 PRRG1 CLIC4 DOCK4 NUAK1 PLEC SOX4 KLF3 PPP3CA LOXL2 ANKRD28 DLL4 GASK1B DUSP23 FOXP1 BCL3 MSN NOSTRIN ARHGEF7 TMEM43 RAB5C MSRA ITGA9 MEF2A VSIR STARD4 FMO2 GBP1 SHISA5 WFS1 SPINK5 APOL3 TACC1 P2RY8 SSH1 GRN NRIP1 PREX2 RAMP3 GNAI2 VWA1 ERBIN RIN2 ANGPT2 PROS1 A4GALT CLDN5 MCC RGL1 RAMP2 AQP1 HDAC7 ESAM MARCKSL1 PLPP1 NAV1 HLA-C SHC1 PXN NOL8 STING1 NRARP NECTIN2 PGM5 EPHA4 CAVIN2 GNB4 UTRN ICAM1 AMOTL2 CMKLR1 INF2 CA4 EXOC3L2 RGL2 GPR146 CXCL1 PCDH17 PRKD2 KCNN3 CASP8AP2 SH2D3C STK3 HS3ST1 PALD1 MGST2 PTPRK RAPGEF5 PLS3 FGD5 CD226 PDIA5 ADAM10 C21orf91 SEPTIN10 PDE8A HEXIM1 MAPK3 KLF11 DUSP1 ABHD17A LOX APP DOCK6 CA2 LIPA DDX3X TRIM38 PRCP IL4R SLC40A1 SLK PPP1R18 IL1R1 RSU1 BCL6B VAV3 BTBD3 PRKAB1 SNTB2 WWTR1 LRRC32 RND1 FCHO2 ITGA5 ERAP2 MBNL1 NACC2 TMEM204 FOXO1 IFITM2 PLK2 ITPRIP LNX1 CTNNB1 GJA1 NOTCH4 BMP2 SULF2 TPST2 HLA-F CPT1A FLRT2 RECQL DPP8 MLKL ITPRIPL2 USHBP1 PDLIM1 TXNIP NEDD9 DNASE1L3 SAMD9L ICAM2 EPHA2 SNRK PPM1F TNFAIP1 FLNB ENG SLC38A2 CNKSR3 HIPK2 ASXL1 GYPC GUCD1 CD74 EVA1C CCDC50 LRRFIP1 MVP PIK3R3 CHSY1 AHNAK FAM89B MAST4 PIEZO1 JAG1 QTRT2 EMP1 PALMD MGAT1 CAMKK2 SOCS3 ADCY4 HLA-E IL33 RIGI SH2B3 TMEM87A STAB1 ST6GALNAC3 CCNG2 ADGRF5 NUMB LDHA PLVAP FOS EXOC3L1 HES1 KLF4 NOTCH1 SRGAP2C SLC2A3 VAMP5 FXYD6 PXDN ANKRD40 CRACR2B RAPH1 ENDOD1 RELA BTNL9 LIFR ITGA10 ST3GAL1 CAV1 SDCBP ETS1 POLE4 SHROOM4 PSMB8 PRKCH CORO1B EFNB2 PLSCR1 TSPAN18 CHRM3 PDE2A BTN3A3 MMRN2 KLHL5 CHST12 BAG3 CNRIP1 FLT1 ICAM4 KIAA1217 COL8A1 SMAGP SYNPO EFNA1 STAT6 OSMR NEDD4 ADAM15 DAB2IP EFCC1 GRB10 ARHGAP29 WDFY1 CDC42EP2 CASKIN2 MYCT1 ARHGAP17 PTPN12 CBL GPM6A EHD4 GARRE1 DOCK1 ADAM17 DUSP5 TMEM109 ABCG2 CFI HSPG2 MAP3K1 ROBO4 RNF144B PELI1 STRN4 ARL8A FRYL DIPK2B RHOC RAB13 TGM2 PTPRG EVA1B CNOT8 TCF4 GPIHBP1 TCF7L1 FAT4 WARS1 APBB2 LAYN HLA-DPB1 GAK FAM167B RPS6KA3 IFI16 ARHGAP26 VWF TNFAIP2 MEF2C LRRC8A CYP26B1 HECW2 LRG1 GLS PPP1R16B ATL3 MYH9 RARG MEIS2 FKBP9 FLOT1 SGK1 PML SYPL1 HLA-DRB1 RIPOR1 EGFL7 DAB2 MAF SLC39A10 EXT2 SELENON LUZP1 IFI35 PDCL ZNF366 SMURF2 ZEB1 ZMIZ1 PEAK1 TP53I11 S1PR1 TMEM183A SCARF1 UBALD2 SPRED1 ADCY1 RUNX1T1 NIBAN2 TSC22D2 SORBS1 MECOM XAF1 PDE7B IFI27 CRACDL LAMA5 FAM111A RFLNB SPNS2 CPNE2 LEPROT LIMCH1 B4GALT1 PHC2 FEZ2 SLC14A1 IER5L MCTP1 TRIP10 STARD8 TINAGL1 ISY1 TRIM8 GFOD1 RAPGEF2 SERPINH1 SNED1 ERG CARD8 TMEM245 RGMB CALCOCO2 TRIM24 VASH1 JDP2 BTBD7 NDST1 NFIB IFNAR1 CTDSP1 THBD IFNGR1 HLA-DRA LIMS2 APOL6 PECAM1 ARHGAP31 KANK3 TLR4 NRP2 NFATC2 PTTG1IP TES PPIC NOVA2 STC1 TLNRD1 MFNG IFI44L ARAP3 RASIP1 FLVCR2 BNIP2 SEMA5B IFIT3 TMCC3 IPO11 MAP3K6 NET1 LMO2 SMNDC1 SASH1 FILIP1 PIK3C2B FNBP1L FKBP1A ZCCHC24 GIMAP6 NRP1 CFLAR CALCRL IFITM1 KDM6A SWAP70 PKP4 RFTN2 H2AX MBD2 PALM DYSF CXCL10 IRX3 SLC39A1 SP100 RAP1B NASP CD40 SOCS5 ERAP1 DUSP6 ADM TNFSF10 RBM22 ALPL PEAR1 GIMAP8 HLA-DOA EHBP1L1 VIM FOXJ3 ID2 PDLIM5 S100A16 CARD10 KBTBD11 AHR FMNL3 ZC3HAV1 WWC3 EPAS1 SNAI1 PLEKHO2 SLC3A2 PPP2R5A RBMS2 TCN2 APOL1 AKT3 NTN4 TRIOBP ENTPD1 CASP4 FHOD1 KCNK6 BMPR2 TGOLN2 ZBTB46 BOD1L1 IER5 MDFIC COL15A1 LAP3 TAPBP SEMA4C HSPA12B RALY CHST15 DLL1 CD58 SERTAD1 TJP1 CD109 SH3BP5 JADE2 CDK17 SHE KLF2 TNFSF12 HEG1 F8 SLC25A44 GALNT15 TNFRSF10D NOS3 KBTBD2 SNCG TNXB HOMER3 GRK2 CFAP20 TNS2 LRATD2 MYL12A NCKAP5L MARCKS MGAT4A TRIM22 ARL15 WDR36 ADGRL4 TRIB2 SNAP23 ELK3 FLT4 TIE1 IL6 RBMS3 CDC42EP1 RAB29 GRAMD1A CLEC14A CD151 CAV2 CDA CAVIN1 RHOJ TAMALIN PTPRB RBP5 ACKR1 UNC13B LTC4S TFF3 HIPK3 CX3CL1 PLCG1 ACKR3 CD93 CPNE8 MOB2 HYAL2 WWP1 GIT1 PDE10A MYLIP GAB1 ITGB1 AOC3 RGS3 PRKD3 GIMAP2 GAS6 NID2 ACVRL1 PREX1 IFI44 PLSCR4 TRAM2 SPRY1 JUP MAN1A1 ZNF704 NES IRAG2 LDLR GNAI3 HSPA1A FAM110D RAPGEF3 RALB SPTBN1 RASAL2 NQO1 JMJD1C HSPA1B FES SUMO3 PICALM PLPP3 TMEM184B PEA15 SMTN IGFBP4 CLIC2 GIMAP1 SLFN11 CTTNBP2NL MIF4GD RFTN1 CDC37 GNA11 TMEM88 FNIP2 GOLGA7 CCDC85B SH3BP2 NHERF2 RAB11A SOS1 CTSA COL4A1 DLC1 RCSD1 PTPN14 CSGALNACT1 TMEM255B AFAP1L1 PLAT FCN3 CTNNAL1 VPS4A CAP1 ADGRG1 EDNRB CRIP2 RAPGEF4 ARRDC3 ANXA3 RAI14 CCND3 F2R SEMA6A CCL14 DCHS1 RBMS1 TIPE1 PCDH1 ECSCR FRMD4B MALL SELE GIMAP7 TSPAN9 ADD1 HLA-A LAMB2 MTUS1 OSTF1 CYB5R3 ZFP36 C6orf141 SEMA3F ZHX3 HHEX ANO6 CNN3 NR1H2 NHSL2 VCAM1 RASSF3 ARHGEF15 CYYR1 ATP2B4 KIAA1671 FURIN NFKBIZ RAPGEF1 PMP22 ITM2A FLOT2 B2M CPD PDGFB IVNS1ABP NRN1 GPRC5B CYB5D1 AIF1L CARHSP1 ELMO1 CDC42EP5 FABP5 SEMA3D TSPAN14 TBC1D1 S100A10 BTN3A2 LASP1 ISG15 FOXN3 TAP1 FRMD8 ZNF503 CYFIP1 SEPTIN9 CRIM1 CCM2L KIFC3 STOM DOCK9 LDB2 MPDZ GATA2 EFNB1 ZNFX1 SUN2 ATP8B1 PLXNA2 SAV1 LXN SLFN5 MYO1C TMEM123 DGKH LPAR6 GPR4 FAM43A TGFBR3 PARP9 IER2 SHANK3 PLEKHG1 SPARC SOX17 DHRS3 NFKBIA MTPAP TMOD3 DIAPH2 HIF3A CRK EPHB4 SEMA4A FAM241A SEMA6B BCAM GALNT18 HLA-B SHFL NUDT3 CEACAM1 IL6ST PSMB9 CARD16 FEM1C TM4SF1 FLI1 ARHGEF3 ECE1 JAM2 THSD4 KLF7 LRATD1 ADAMTS1 ABCB1 TM4SF18 QKI BCL2L1 CRTAC1 PPFIBP1 ACVR1 TNFRSF4 ITGA1 LRP5 PLXND1 LRCH1 TNFRSF14 JCAD PCGF2 TNFRSF1A IRAK3 TEK CSF1 PARP14 DNAJB1 PTPRM TMEM273 ITGA6 SLCO2A1 ETV6 TCF12 SMAD7 ST6GAL1 PODXL FAM171A1 NCOA3 RGCC POLR1H PLXDC2 SOX7 HYAL1 CDH5 PPP1R15A TANC1 EMP2 ARL2 ADAMTS9 SPRED2 KDR MAP3K11 LRRC8C SLC15A3 CD38 GOLIM4 WASF2 GBP4 GBP3 ETS2 TFPI KCNMB4 PCDH12 UBE2L6 TSPAN12 F2RL3 CETP PIK3C2A SOX18 MIS18BP1 PKN1 HMBOX1 CD34 CXCL2 TAP2 HLA-DPA1 SEC14L1 ANXA2R TMEM233 NPR1 IL3RA SIPA1 CD36 A2M TMPO MCMBP TGFBR2 INMT ZFP36L1 GNG11 EMCN IFITM3 CCDC71L MTMR6

Column: NIHMS1833590-supplement-2.xlsx-Pe-gene
Caption: CD (sCD), 3 acromegaly (GH), 3 prolactinoma, and 3 non-functioning prolactinoma (NFPA) (Figure 1B; **Table S1**)
Genes (236): COXFA4L2 OAF LGI4 CPED1 MYL9 LPP PCDH18 TGFB1I1 FILIP1L EHD2 TCF21 WTIP ADAMTSL2 TNC COL3A1 C1S FAM153A PGF HIGD1B ITGA11 MFAP4 ARHGAP42 LAMC3 ADCY3 NBL1 SPON2 APOE SMIM3 GUCY1B1 PDGFRB FHL2 FLNA COL4A4 ADAMTS4 HEYL FOXD1 ENPEP ACTA2 MSRB3 PRKG1 PDGFRA COL18A1 C11orf96 MT1M H2AJ NDRG2 LRP1 EDNRA KCNQ3 COX4I2 IL34 SCPEP1 EMX2 CEBPD F10 COLEC11 ASPN BGN HGF DMD FSTL1 PACSIN2 DCN KCNJ8 RGS5 FAM162B RARRES1 PTH1R PTP4A3 IGFBP2 S1PR3 FN1 SEPTIN4 OLFML1 KCNE4 KANK2 PHLDA1 RHOQ SETBP1 CTDSPL AGT GGT5 FBLIM1 NOTCH3 ARHGAP10 GJA4 CALD1 COL4A3 COL1A2 SYNPO2 MYO1B PRELP LPL CYGB PHLDA2 FRZB MT2A COL12A1 CCL26 SCN7A DEPP1 SLC26A7 ARHGEF17 PTGER1 TWIST1 SLC7A2 DAAM2 LUM GMDS TBX2 MAP3K20 PCSK5 THBS1 C1R NEXN RND3 CAVIN3 GPRC5C CCDC102B C2CD2 EBF1 PDE1A CRIP1 AVPR1A MYH11 RCAN2 SLC2A4 TBX3 APOD PLCE1 ABCC9 VSTM4 VEGFD IGFBP5 CCK COPZ2 FOXF2 RRAD MGP PLXDC1 TIMP3 SEMA5A CCL2 CLMN CHRD NR2F1 FSTL3 TPM1 ANO1 NUDT4 COL5A2 GPC6 ADH1B HNMT LGALS1 CEBPB JUNB LMOD1 CRISPLD2 MXRA8 C7 PCOLCE PKIG C1orf54 EPS8 KLF9 CTSK TAGLN CNTN4 MCAM HIC1 RNF152 FBLN1 GULP1 ABCA9 COL6A3 BMP5 ECM2 GPC3 ABCA8 CH25H COL4A2 BST2 ILK EGFR CD302 AXL CXCL12 GUCY1A1 MMP2 NID1 ECM1 TGFBI IRAG1 CLSTN2 EFEMP1 ANGPTL4 RASL11A CDH6 GBP2 KIAA0040 SERPING1 FMO3 MYLK LHFPL6 EMILIN1 CDH11 FOXC1 IGFBP6 RIPOR3 MT1A TPM2 ADGRA2 PROCR OLFML3 EFHD1 SOD3 PPP1R14A PARM1 ITGB5 FBLN5 RBPMS MID1IP1 ETHE1 NTRK3 LAMA2 ANGPT1 MFGE8 LTBP4 SELENBP1 MYC IGFBP7 FAM13C CSRP2 ISYNA1 STEAP4

Column: NIHMS1833590-supplement-2.xlsx-FS-gene
Caption: CD (sCD), 3 acromegaly (GH), 3 prolactinoma, and 3 non-functioning prolactinoma (NFPA) (Figure 1B; **Table S1**)
Genes (416): TENM3 ZNF532 WNT5A CDC42EP3 SLC25A13 TMEM65 NQO2 TST HSPB8 RUNX1 ITGA2 MBP CRYAB PHYHD1 ITPR2 MDFI TMOD1 BOC S100A11 PHGDH TNNT1 POU2F3 COL4A5 CPXM2 MINDY2 VEPH1 SAT1 AGR2 FABP7 MRPS28 CYBRD1 LCN12 SLC44A1 CRLF1 HES4 ADIRF ALAD SALL1 CD164L2 ELF3 MSX1 TENM4 PON2 ROR1 MFSD2A NRCAM GPNMB QPRT MPC1 EYA1 SFRP2 SLF2 PCDHGA10 ZNF521 ETV4 NRXN1 FAS ENPP6 ISLR TRIM9 CNTN3 TNRC18 ANG TSPAN33 GDPD2 MVB12A F3 TMEM64 KAZN LRP6 ALDH2 SLC27A3 SUCLG2 SMC2 BLVRB SNAPIN LGR4 PRSS23 MGLL CDH1 KREMEN1 PHLPP1 ZNF462 ID1 SELL PATZ1 TNIK LPCAT3 FKBP10 KRT7 CTSH PCSK6 STOX1 SMPDL3A RHOV HIBADH PBXIP1 BCL2 FGF1 TMBIM1 CHRDL1 SDC4 TGIF1 APLP2 PRRG4 FZD1 SCARB2 BDH2 ANXA11 HEBP1 SFT2D1 ALDH1L2 SALL2 TSPAN6 RNF175 TMEM98 GPR108 ADGRL2 SOX9 EPHB6 TTC9 NFIA ARMC10 TMEM132A KAZALD1 ANKMY2 SCD5 ERBB4 PLXNB1 SPATS2L PSAT1 STK38L FZD7 BAMBI MN1 TMT1A RREB1 SLC39A12 KCTD1 LTBP1 AHCYL2 DGCR2 RIPK4 PARVA CITED4 NNMT GAS1 FMOD FRAS1 RHOU MPPED2 F5 SNX7 S100B COL16A1 PLCD3 GSTZ1 FBN2 CRABP2 PLPP2 RMND5B MPZL2 FIGN SCNN1A COL4A6 SCARB1 LAMB1 FBN1 SULT1A1 CXADR TMEM154 CD82 CCDC3 S100A13 SCRG1 SRRM4 PPP2R2B EPB41L4A HSD11B1 MUC15 NECAB2 PLP1 TENT2 PDGFC STXBP3 INHBB COL21A1 ITGB8 PLLP TPBG PDGFRL FAM181A ARFIP1 GPM6B PPIL3 DIPK2A RNF24 LGR6 SIPA1L2 PEX3 CHST2 CAPS SOX6 ANXA1 CYP4B1 CAB39L XPR1 IL17RD CRYZ FOLR1 HEY1 SERPINE2 TF ASAP3 RANBP3L TMEM106C GPAA1 MYOF PEX2 ATP1A1 HMGCLL1 MGST1 CDO1 AGR3 ZNF385C NTNG1 SH3BGR ZFHX4 FAM107A CAPG PDGFD SHMT1 PRSS36 DTNA FGGY LRP10 PLOD1 S100A1 SLIT2 POP5 ANGPTL7 IGFBP3 AKR1C3 TPGS2 SYT12 INTS3 ITPKC CPVL TENT5B SLPI HP WLS PLEKHH1 MARVELD1 GDPD5 GALNT3 ALDH1A2 CCDC80 TMEM139 DDAH2 METRN KRT19 ARL4D MARCHF5 EYA4 RFX4 PTPRD APLN USH1C ALDH7A1 SNX18 TOR3A SLC1A3 GSTK1 CDS1 NR6A1 LRIG1 SLC27A1 COL11A2 AMMECR1 SLC25A29 ADD3 PLEKHA4 MIA GSN SLC16A11 HIBCH GGT7 VAMP8 MEGF10 PNP FBXO2 ADGRA3 VGLL4 EXPH5 MITD1 SLC44A2 SLC16A2 NUPR1 TRIP6 GALNT10 C6orf15 TTYH1 ARHGEF26 AMOT TUBA1C CD320 HSPA2 RASSF4 C19orf33 SOX2 TMEM163 TPD52L1 LHX3 SEMA6D CHL1 ID4 CNMD CLDN4 SOCS2 ARHGAP1 TSC22D4 ZNF385A FAM181B ERLIN2 GALR1 SDHAF3 NMB TAX1BP3 SPARCL1 GSTM5 PI16 NINJ1 GPHA2 NHSL1 HES5 PLCG2 OCLN CNTNAP2 RAB17 WWC1 NT5DC2 SHROOM3 HUNK CRYM PAPSS1 TUBB2B GFRA1 PLTP HERC5 POLR2G IGSF1 NFIX FMNL2 ERBB2 HEY2 TSKU SIPA1L1 CAP2 NLGN4X ENO1 IQGAP2 ENPP5 RPP30 ANXA2 KANK1 LAMB3 CCN2 SCUBE3 AEBP1 AHDC1 ZSWIM6 TRIM13 OSBPL10 SORBS2 S100A6 CHMP4C CERS3 LMO4 PPP1R14B FCGRT PKP2 ADCYAP1R1 DAPK1 COL9A2 LIX1 SDC3 COXFA4 SAXO6 CAT HPN ECRG4 FGFRL1 SMAD9 ATP1A2 TRPS1 OGT SQOR ANXA4 KLF5 POMGNT2 FAT1 CDH2 MATN2 DSCAM DDR1 ITGB6 COL9A3 DIMT1 ADAM28 NSMF GMPR LYPD1 SORL1 CES1 ID3

Column: NIHMS1833590-supplement-2.xlsx-C-gene
Caption: CD (sCD), 3 acromegaly (GH), 3 prolactinoma, and 3 non-functioning prolactinoma (NFPA) (Figure 1B; **Table S1**)
Genes (477): RLIG1 C18orf32 ALDH6A1 CSPP1 SKIC3 GSDMD PGAP1 CALR HSPH1 ZBTB16 C15orf61 RALGAPA2 B9D1 GMCL1 CALB1 POLR2L PAK1IP1 CCDC34 B4GALT7 HCCS GK5 ACVR1C HSD17B14 ZBTB49 SCN1B TIAM1 HIVEP1 B3GLCT SLU7 TSLIG2 BRD9 URB2 RORC CUTA TIMM17B NRDC SCG2 ATOSA ATP6V1C2 MIA2 CCDC6 CTBS PTPN11 MIS12 EI24 GAL USP6NL HDDC3 UBE2B ETFB KRT18 SLC30A7 AP2B1 HECTD4 MRPL3 SPOCK1 PRKACB OGFOD1 YPEL2 POLR2K SYT14 PRKAG2 ERO1B GCHFR COPS8 NDUFAF2 PWWP3B STK26 CD164 CETN2 ATAD2 PSENEN TSHZ2 DNER NUCLEOLIN WDR70 TSPAN8 EIF2S1 IL20RA UBE2E3 MED28 KIF20B MT-ND3 SLC39A8 VPS41 AAMP FMO5 CYP3A4 CAPSL SMYD4 QRSL1 DCXR ARL5B CKB GPT AP3S1 ATG12 GRIA2 KXD1 N4BP2L1 GPATCH8 CIRSR HS6ST3 LPIN2 MBNL3 UCK2 UBE2D1 ST13 SYT4 GPHN HSPE1 DERL2 ASPDH PNPLA4 SYCE1L SF3B5 RSPO3 MAMLD1 DNAJB9 LIN7A MCTP2 SNAPC5 CCNG1 SLC46A3 COL28A1 DNAJC19 RYK HAGH TCAF1 TMEM67 GART ASCL1 SERF2 SNX2 TNKS MSANTD4 MAN1A2 BTBD8 WDR12 ORC3 LUC7L3 MERTK MAP7 BICC1 PCDH9 FCF1 CISD2 KCNB2 UGP2 KTN1 EIF4G3 CHCHD1 DYNC1LI1 BCR CYFIP2 RBM41 ARHGAP24 POLR3GL LMO7 FAM3B ZNHIT1 TXLNB ASRGL1 SYT1 RCN1 NOP16 CREB3L2 TP53INP1 PNPLA8 LARP1B CREG1 LDLRAD4 MTIF3 TRAPPC1 BBOX1 CFL2 ARL6IP1 IRS2 MSRB1 SEL1L DYNC1I1 POC1B NUB1 SRPRB TSC22D1 AZGP1 TSPYL2 CHCHD5 BRCA1 CRB1 THADA TMTC1 PPARGC1A FAM117B AR ANAPC16 FST HSPD1 EPS15 UQCC2 RASSF8 PPP2R3C CACNA2D1 RPGR RAB3C GHR STXBP6 RNF19A GCNT1 DYNC2I1 RHBDL1 GLCE AGPAT5 ARHGEF5 MTRR TBX19 NDNF PPP1R17 PCSK1 PCMTD1 BOLA3 NR3C1 C2CD4A GMPPB CHN1 WEE1 GALNT13 SORT1 SYNE1 BORCS7 GNMT BCCIP DYNLT3 ABT1 TSC2 SLC25A27 COPS9 KLHL8 C6orf89 TMCO1 NELFCD GYG1 PHF3 NAA20 CAST RPA3 SLC25A6 HARS1 AAK1 SFXN4 CPNE4 SLCO3A1 TM2D3 RNMT MT-ND4L DAP TMEM125 LRRC1 DNAJC3 ERRFI1 DDT PKD2 SEZ6L KCND3 AHCY GADD45G THEM4 AJAP1 MSMB C22orf39 USP31 GSTM3 SERTM1 TOR1AIP2 PPIB MYEF2 RAB3B AK9 ABCC8 HTATIP2 SELENOM ING2 TLE1 SLCO5A1 CYB561D2 PHACTR3 PPM1H YWHAE YPEL3 NAPA SARAF GABRG2 WBP4 TMEM178B TCF7L2 CREBRF SKA2 PPP6R2 PCMT1 PDXDC1 PPM1K RPP38 TMEM190 ZFAND5 HOMER2 INSM1 MXD4 PSME3 FBXO31 ALDOB NFIL3 WDR43 PMAIP1 PPM1L MYH6 LCORL R3HDM2 TOX2 PLPP5 SERINC1 ENOX2 RAMAC PACRG RORB SPCS2 CMSS1 SELENOS TACC2 GOLGA4 IK OSBPL1A CDC50A GABARAP PPA1 CRELD2 PTRH2 DPH3 SCIN RAI2 TMEM256 PAIP2 SYTL4 RELN HFM1 TMEM151B FGF12 RPS26 KIF21A PCID2 KLHL24 CYB5D2 SPATA16 PRMT2 MNS1 NUDT16 SSX2IP AASDHPPT MCPH1 IZUMO4 PFKFB2 ARG2 WDR45 TBC1D4 MMP24OS ARHGEF35 SYS1 CENPW MAPDA KLK12 CD24 EGLN1 OFD1 CADM2 CCDC181 MT-ND6 TMEM100 ATG9B TM7SF3 SYNE2 RHEB POMC TDRD9 PITHD1 RPRM DYRK4 CES4A GLRB CCR10 ESF1 GOT1 EPB41L3 TMEM258 ATP5F1E ATP6V0B PCOLCE2 SPATA6 DNAJC12 ZCCHC9 ERP44 N4BP2L2 PPIL4 FRMD4A PTTG1 INSR EZH1 HSF2 MTREX THAP6 DERL3 MLEC GRIA4 WDR83OS RASEF HSPB3 ZMYND8 SMARCE1 P4HA1 MICU1 RNPC3 FUNDC2 TRDN RALYL CRNKL1 CHIA UFM1 PNO1 MT-ATP8 CRELD1 MANF DSEL ZNF33A H4C3 PHB1 DDX24 SRPRA CHRNE ELOB SMIM18 ANAPC13 C8orf33 NOVA1 PICK1 CAMTA1 KRT8 BLM AMD1 PPFIA2 MGAT4C GPN3 KCTD17 COX7B PLEKHG5 CAMK2D PID1 CLINT1 RPN2 AZI2 ENPP2 SSBP1 DAPL1 SPIDR C11orf58 WIPI2 FASN FAM131C MAP1LC3B CWF19L2 CYB5R1 MRPL15 NBN DDOST USP27X BRD8 CCDC93 TRMT11 ABCA12 DYRK3

Column: NIHMS1833590-supplement-2.xlsx-G-gene
Caption: CD (sCD), 3 acromegaly (GH), 3 prolactinoma, and 3 non-functioning prolactinoma (NFPA) (Figure 1B; **Table S1**)
Genes (2143): NAA50 IWS1 CDC5L TMEM14B ZFP90 TFCP2 BAG5 KCNA5 LAMTOR5 STX3 TATDN3 SEC61A2 C12orf76 CEP15 PTPRN2 ERCC6L2 UNC119B HCFC1R1 ARFGEF3 MLH1 NAB2 FAM228B TPGS1 FBXO44 WDFY3 ANKRD29 NADSYN1 FKTN SBNO2 SLC33A1 SOWAHA MYH14 SPTB GJB7 NDUFA7 CUEDC2 NTHL1 PIGX DDX6 TGFBR1 CLDN9 UBAP1 NPRL3 MUS81 DPP7 KPNB1 BNIP3L STUB1 CDC16 GSDME JPT1 GDAP1L1 DENND6A ZNF197 BAD NCBP3 C12orf75 ECI1 UBE2R2 CEP164 TOM1 SPTLC2 SCGB2A1 GPX7 NMT2 RRAGC PTPN20 LZTFL1 ARPP19 RBM18 EHBP1 SANBR AKAP17A TSPAN1 SERGEF ACAD9 FXN ZNF584 GOPC SNAP91 RASA4 DTNBP1 THUMPD1 PLA2G1B MRPS14 MRPL18 STT3A CARS2 SNX4 NDUFA9 ARF5 SLC2A4RG ESR1 NSL1 EP300 TMEM131 ITPK1 ARSG RANGRF HDAC11 SSR1 MVD TMEM181 NDUFA2 PSMD3 PABIR1 AGPAT2 SCX PHIP RBCK1 HIRA PODXL2 PRKAB2 FAM120C BSPRY SCGB3A1 NUP42 GRHPR RBFOX2 CHMP4B GSTO2 CHCHD3 ZBTB43 CUL1 EXOC5 CLTC SLC25A5 THBS4 GOLGA5 RAB40B AHSA1 RPS19BP1 DST CHLSN ADGRV1 DNMT3A NUP214 TOX GAD2 TUBA1A PFDN4 BCL10 GALK2 PRR36 NPTXR TOPORS CIBAR2 CHM ATXN1L QPCT VPS11 BDP1 GDAP1 MRPS12 VEZT ZRANB1 TRAF3 ARL2BP ELP6 MAPK9 CERS1 DDX56 AP3B2 STMN1 METTL17 LSS MICOS13 CSTPP1 NR1D1 USP9X AP3D1 GALNT8 SFI1 FBXL5 CHCHD6 ZBED3 SSBP4 MANEAL KCNB1 FAAH ANKRD13D HPGD AIG1 TNFRSF12A TIMM13 IRX2 ZNF37A TMED4 BTBD1 ISL1 EHMT2 MTFR1L SUMO2 PREB ZNF776 PARVB DNAJC11 RNF10 CCDC191 C1orf35 UQCC3 SUPT20H ZNF678 H1-2 KPNA6 MTFMT PNMA1 CTSF CACNA1A SMU1 SYNM PABIR2 YAE1 CDK10 PRDX3 LRCH2 CEP78 FAM219B BAZ2B TSPYL5 TSR3 ARMH3 COA3 CCDC74B UBA6 ATP2C1 VPS35L ELMOD2 USP33 TPD52 SSR4 MED23 RGS11 PTPRH CUL3 PIK3C3 TCEA2 BPHL BRCC3 SSR2 NME4 PSMD8 DGCR6L GAPDH NR1D2 VCF2 H6PD IMPDH1 DGCR8 ADCY9 PHF2 MGST3 CDKN2D ERP29 ABR THRAP3 ZNF326 HACD1 FBXO10 SEC24C NUCKS1 PLP2 DDX42 NPM2 ACER3 CCDC124 ERCC6 IRAK1BP1 PCSK1N PSMD4 WFDC2 TXNDC11 ST14 FAR1 SYMPK SHANK2 FAXDC2 TSLIG3B SYVN1 HID1 NEFM RAB10 IMMP1L USP12 POR TUBGCP2 UIMC1 FAM222B DFFA UCKL1 ZNF708 SDF2L1 LARP6 SCAMP2 TMEM238 KLHL42 RBM3 PPTC7 FAM20B CCT5 SLC35B4 LARP1 SLC16A7 PELI2 THUMPD2 GOLGA7B LHB MRPL41 BRD4 FBXW4 OGFOD3 ABCA3 TMEM17 CHD9 PDLIM7 GNB5 RALGPS1 TRMT10C CHGB TEX26 PAIP1 C17orf75 NCOA1 RANBP1 MT-ND4 STX17 KCTD13 GAMT CHURC1 CSNK2A1 NR5A1 DNAJB12 FANK1 EIF4ENIF1 DCTD SBNO1 SHISA4 SEC63 MCOLN1 DROSHA RCOR3 TFDP1 PGD DMKN FOCAD TTC32 THOP1 RAB11FIP2 ATG3 SCAPER CD46 VPS54 RAB3GAP2 ADGRB1 WDR18 LSM14A RPS6KB1 NACAD NUMBL UBAC1 MTA1 CDK11B VWA5B2 KDM5B TAPBPL NCOA6 EDEM2 NUDT5 CELF1 COG1 FLYWCH2 OSBPL2 POLR1D UBE2J2 ZNF75A ATP6V1G1 OVOL2 ACTL6B TRPM3 SFMBT1 PDAP1 MYO5A MTR HTT ZNF143 RSPRY1 KCNH2 PRR14L SLC9A7 COX20 NUCB2 ADCY5 GABPA POLD2 FBP1 R3HDM1 USP18 CCDC91 RAP1GAP2 DNASE1 PYROXD1 MRPL1 CSNK2A2 ABCD3 ITFG2 KATNBL1 MRPL24 CYTH2 CUX1 FAM234A UROS GPC4 CFAP97 PGM1 CLSTN1 ZNF43 ENOPH1 PCNX1 NRDE2 JMJD8 NDUFA6 FBXO16 SEC24B NXPE3 LRRN3 NT5M DCAF7 TXNDC16 BPNT2 SLC1A4 ACVR1B CIPC STEAP2 ZNHIT3 PDHB CBX1 GAA SOCS7 NRSN1 LIG1 SCRN3 MTA3 FEN1 PCBD1 ANKRA2 GNG4 POLD3 ANKRD49 DBP SPIRE1 RAB35 SHPRH SMARCD1 FASTK H1-10 GCK PGAM2 MYO3A PPP2R3A SLC22A5 DNM1 DCPS ATXN2 DSP NDUFS3 AAMDC IFNGR2 SP1 ICE2 VPS39 TOM1L2 MFF ATP6V0E2 USO1 DHX15 CEND1 ACAT1 COMMD4 ZNF280D CAPN12 PCBD2 ATP6V1C1 PHF13 MCRIP1 PRRC2B ACIN1 MIF PEX16 KIAA0319L METTL26 ZNF141 TLK2 RXYLT1 NAA38 NUDT14 XPNPEP1 PHPT1 CACNB2 AP1G1 ETNK2 PPIE RUFY2 CLASP1 RICTOR ACP1 COMMD3 RUVBL1 NICOL1 SMIM8 FAM120AOS EPHB2 FOXL2 IFT25 PTGES2 CLPP WSB2 NCOR1 FAHD1 STK16 CD47 NTMT1 HSF1 ANKRD18A MARCHF2 GCLM DHTKD1 SCAI CYC1 CASP3 EPCAM GLOD4 HDAC6 ANKRD46 ATIC PPP1R16A ERO1A SDHA NFU1 COG3 CMAS UCK1 RPS27L TP53I13 ST3GAL5 ULK2 RSF1 MESD DNAJA3 GLRA3 GPATCH2 PARL COL22A1 ERGIC2 BLVRA FRRS1L RETREG3 VPS45 DHX9 HDGF TMEM170A SNX13 TMEM141 CNOT6 CREB1 MARCHF9 CELF5 RALBP1 ANKRD36C SLC25A36 CPNE3 VLDLR KLHDC9 MYDGF YY1AP1 GADD45GIP1 DNAJC10 PIGF ZIM2 EXOC4 RABAC1 MLLT10 RNH1 ZNF518B RTF1 N4BP2 RAB11B ENOX1 VDAC2 LCOR RTBDN PTGES3 SPRYD4 YTHDC1 RNF208 MS4A8 AACS BAZ2A MDK FAM50A ATRNL1 PRMT3 TBC1D14 SCGB1D2 EMC7 FSHB GRSF1 EMC1 PPP1R27 FDFT1 BEND5 CHD4 THNSL2 SLC41A3 YIPF4 SYF2 GM2A IFT38 SLC15A4 SEZ6L2 WIPF3 NCSTN CCDC107 MRS2 STMN2 PPARA MCRIP2 SRPK2 PRPF6 LCMT1 DENND6B FUBP1 NRSN2 KCTD3 ZER1 NAP1L4 TKT COX6A1 FH CHCHD2 UBA3 KIF3A ZNF677 ZNF398 RAF1 PTAR1 FDX1 CRMP1 NDUFB5 HMOX2 UXS1 ZNF639 MICOS10 NOS1AP CFL1 UGDH C3orf38 CS USP22 BIVM EPS8L2 WASHC2C NEDD1 TSHZ1 PEG3 BAZ1B TRIP11 NCS1 MTMR12 ZCRB1 CST3 FAM227A TMEM176B ATP6AP1 ALAS1 SEPHS1 SH2B1 RUNDC3A UBE2Z IER3IP1 PSMD10 TSPAN5 PTOV1 KLF16 DIRAS3 NUP153 C8orf82 RNF146 NEU1 PSMF1 ATAD2B DALRD3 MRPL21 GFM2 GLRX5 ANP32A SCCPDH ASXL2 TOP3A ZNF83 HLCS NAXE ATP1A3 SET ALDH5A1 RBMX2 RHBDD2 ATP5F1C C19orf12 AMPD3 SHARPIN ME2 ZC3H13 DDRGK1 PSMD11 AMZ2 THUMPD3 TADA2B CIZ1 PNPLA2 PANK3 STARD10 CAMLG VAPA PRCC MCF2 RHOD LSM3 ARMC8 STARD7 LRRC61 ARL5A FER FAM204A ZNF117 VCPIP1 RNF128 TRPM7 PIAS2 APOA1 ZFYVE16 SCML1 FLVCR1 NDUFB8 ATPAF1 RGP1 PRDX2 UBE2D2 YWHAQ IAH1 DDHD2 CNP MYO7A NDUFA12 UBXN2A PYGB DNAJC30 HIRIP3 UQCR11 GATAD1 DRC8 UBR1 REV1 MPST PPP1R26 KIDINS220 SGSM2 TBCB STN1 TMEM117 CPLANE1 ACHE NSD3 RALA PIN4 UNC45A APLP1 MAFG CXXC4 UNK TARBP1 ZMYM4 PCCB CHCHD10 COPRS RGS9 MTLN NPNT HYDIN ACADM CANX PGLS MYLK3 PRXL2A MTRFR UBXN7 ZNF431 LMBR1 VPS28 PGP PDCD6IP CRTC1 USE1 SLC26A11 ARHGDIG CASD1 AK3 MRPL28 KDM3B PRRC2A TUBGCP4 SMARCC2 LACTB C2CD5 SMC6 BBLN OPTN MRPL58 CNDP2 FKBP2 ATP6AP2 POLK IARS2 GDE1 MARK1 PITRM1 GNPAT PET100 BRK1 FKBP8 NCAM1 PITPNB PXK RTL6 CCDC69 MAP1S SLC35E4 GPRASP3 RSRC1 ENDOG TRIP12 B4GALT4 ATL2 BOP1 CIAO1 SCAMP4 GLG1 ERN1 TNPO3 YKT6 COA8 CNOT9 SDSL RNF14 RAD9A MIA3 SLC8A2 SRGAP3 ARFGEF2 NDUFB2 JPH3 DRC9 UBXN2B STAT1 GLDC GRIPAP1 SLC35B1 NOP56 COX8A KIF13B SHOC2 CPSF3 THAP4 MESP1 KRTCAP3 MAPK12 OTUB1 PPP5C HNRNPUL1 MRPS11 GCFC2 CEP89 CRADD METTL14 KISS1R ASB8 TMEM18 PEX13 CAMK2B GPT2 LRFN4 HYCC1 USP13 ZZEF1 API5 GIGYF2 UBE2H USP7 GPI SDF4 GTF2F1 CDK2AP2 LENG1 SPG7 ATP5MC2 CDK5RAP2 PHC3 OLFM1 MAP9 TMIE DEXI VAMP7 ATP5F1B PGPEP1 DEAF1 NT5C3A RPL39L NOL4L C2orf15 GON7 PAFAH1B3 ELP1 SNAPC2 ZNF3 STAM TSSC4 ZNF292 SNX3 DYNC1I2 MRPS22 DNAJC18 ACSL6 RFX1 CHD1L SLC25A11 RTL5 MT-CYB PPP2R1A PGM2L1 GAPVD1 MELTF TOMM70 PPP1CC HSBP1L1 ZFAND1 SRP68 VBP1 NABP2 NPLOC4 MRPS26 KHDC1 ATF7IP2 CRY2 ZACN FUNDC1 GNAO1 HMGCS1 VCF1 SCAF4 RSPH9 DHRS2 TUSC1 HSD17B12 IDH1 PRPSAP1 REV3L MED14 MARVELD2 ORAI3 FMR1 MACO1 CPT2 MRPL43 AP2M1 ERCC3 RBBP7 NDUFA1 ZNF426 CNTRL CCDC112 COPE CYBC1 NDUFS8 EPB41 MCAT BRD10 MRPL34 PHF10 CCDC74A RUVBL2 STAG2 MRPL39 RNF169 ABCA5 SIGIRR COX5B AKT1S1 P4HB IP6K1 ZBTB44 HDHD2 SNCB XRRA1 LONRF1 PCSK2 HADHB KCNK3 ATL1 RNF144A IREB2 SNAPC3 ORC6 ZCCHC12 TBL1X RBM12B SNIP1 IMMT SMYD2 COX7A1 RBM4 COQ9 SLTM RCHY1 VMA22 WNT4 TMEM14A LSAMP PPP6R3 KLHDC2 MOSMO XPO6 ALG2 RAD54L2 CEP170B UPF1 PRKCSH ILF3 DCBLD2 DOK7 NANOS1 BSG DYNC1H1 CIAO2A SLC7A4 SLC9D1 HMGCR RALGPS2 RHNO1 VKORC1L1 CHMP5 ANTXR1 AP3S2 DVL3 NT5DC1 GRK3 SRSF12 HACD2 ARL10 CEP104 SNX14 NEDD8 CTCF RSBN1 CTSD KDM1A PPL ALG5 CENPV MAP2K7 TNNC2 CENPS SEC24A SH3BGRL SND1 TCEA1 APPL1 FAM168B ZYG11B NDUFAF5 PJA2 CTTN GMPS TMED5 NDN VSTM1 ARID1B LPCAT4 RBM10 GKAP1 ZNF493 ACAP3 EFNB3 PITPNC1 PIGS BCAP31 MTHFD1L TMEM54 ABHD12 OTUD3 HOOK1 SGCE KALRN PRMT1 SETD5 RPS6KA6 RIC8B RCBTB1 CCDC92 CIART RUFY1 DESI2 ANGEL2 RNF4 CNBD2 UQCRC1 FECH SBK1 RAB3GAP1 UHMK1 PISD MAP4K3 TMEM160 CCT3 DGKZ BKGD SCAMP5 GAS7 CNOT1 URM1 TLCD2 ZNF445 ZNF689 ZFX HPS4 DPP6 PDP2 LNPK MTAP PHB2 ERICH3 STMP1 NEFL SNX17 CLPTM1L ZC3H14 CAMK1 CHAMP1 TSR1 PDCD4 RABIF CEP70 TSPAN3 TBCC SCG5 SDCCAG8 NME3 CACUL1 KCTD9 DICER1 NDUFV2 SAR1B FAM241B AIFM1 LYRM1 UBE3C SMC1A HINT3 TMEM106B SPOCK2 FIG4 CHID1 KDM5A TRAPPC12 BACE1 TYW5 SFXN3 SRSF9 MGARP PPP1R3E TXNDC12 CARTPT DNAJA2 EPM2AIP1 GSR CACNG8 FCN2 UBXN6 NDUFC2 GNPNAT1 STARD3NL ACOT8 FSD1L ECSIT ZNF672 EBP PRLHR CUEDC1 CAMSAP1 HPCA CSTB DENND5B CUL5 PITX1 NR0B1 PRMT7 HNRNPLL MCOLN3 CCM2 CNIH4 GEMIN5 ALMS1 APOO FBXO25 SIAH1 MALSU1 PDXK MAN2A1 MCUR1 WDR82 NCOA2 AKAP10 FADS1 AKAP8L NR2F6 SMIM22 AGAP1 DAG1 PPP6R1 TEF TERF2 PNMA8B GBA2 HNRNPA1 VPS53 RNF6 F12 CHD8 MTF1 RABGAP1 PGR LRPAP1 WDR11 INTS8 MAPK8IP1 ARFGAP3 ANAPC15 ZNF281 TRUB1 PCBP4 DPF2 CIB2 ALG14 YTHDF1 NOL11 GRPEL1 ABCB8 EIF3B UBE3A RAMP1 ATP6V1F SCO1 CISD3 RPS6KB2 SYDE2 PLA2G12A ARID1A SDHAF1 SLC49A4 PPM1B TRNAU1AP TMOD2 SAT2 TDG GTF2IRD1 USP16 RAB5B APOOL PYURF SPAG1 TDRD3 GTF2I TUBGCP6 HNRNPR AFTPH SF3B2 TOP2B GNS ZMYM6 KRABD5 NUP58 COPS2 C2orf68 PDCD7 KAT6B WDR6 RPA2 DCTN2 COQ4 BCL7A REEP5 RABL6 SMARCC1 METTL9 RTCA TBCK POGK UBE2Q2 PDIA4 TOMM40 TMEM70 CITED1 STAU2 TIMELESS MDM4 MED13 CLTB MIEF1 HSPA5 EXOSC6 TESC ATAD1 DLGAP4 GOLPH3 AP1G2 ARAP1 MRPL36 SCAF8 LIG3 ABHD2 ANKRD13A NSFL1C PTBP3 TSTD2 DDX50 TMX4 XPOT LEMD2 SPINT2 ASPHD2 TARDBP SVOP BRWD1 MYH10 NDUFV3 NIT2 APEH CREBZF BAHD1 PMVK GPC1 ANKRD54 MROH1 PM20D2 GPX4 ZNF264 ITSN1 ENTPD4 SAMD12 ATXN10 CNOT3 ZNF358 KRCC1 THAP5 ITGAE BMI1 TRAPPC2L AMER2 PMS2 HEXA LRRC8D ZNF429 SLC38A10 DNAH14 ZDHHC13 LNPEP PPCS REPIN1 RBBP5 TUBA4B STMN3 GPBP1 SUPT6H HSD11B1L AARS1 STX10 FBXO22 MRPS10 KMT2B GSK3B ETNK1 PEX19 NUDT16L1 HDGFL3 PRDX4 ATP8A1 FUBP3 CIMAP1B STIP1 FAAP20 ATP5PF MZT2B KDM4B TWSG1 DENND1A OTUD4 PROX1 PPHLN1 SLC25A24 ZNF254 ALKBH7 LLPH SLC20A1 FEM1B PXYLP1 PIN1 MARCHF6 FAM20C MIMS2 SPMIP6 MTRES1 ZNF516 MT1F CYLD MRPS5 ARHGAP35 EPHA10 TAFA5 SPIN1 NUTF2 SF3B4 ST18 LAGE3 VHL DDB1 SQLE WHRN HMGN1 CA11 IQCK RHOT2 SMARCD3 ARMCX5 MFN1 PRKAR1B ZXDC LMAN2 HK1 MARK3 ZHX1 ENTREP1 PNKP TENT4A RBM26 GGA2 STX18 CCSER2 ZNF518A PABPN1 RGS12 BRD3OS RSPH3 FLII FNDC10 HMGXB4 LTAP1 HDLBP RNF180 MAP1LC3A RAD23B MYNN PCBP2 FBXO9 P3H3 USP45 BLOC1S1 DHX30 TMEM176A TGFBR3L CCDC82 ZNF506 AP3M2 R3HCC1 FADS2 ZNF280B PCNP ZFPL1 SH3GL3 MAP6 COMMD8 TMEM242 YTHDF2 LRP11 ZFPM1 GMFB MARCHF10 EPDR1 HM13 KMT5B IBTK SSR3 POMGNT1 SLC71A2 ARMC1 CRTC2 TIMCC CNST RAB2B CTSZ SPATA2 PEX39 CFAP65 RBM23 TRPT1 POLI MTCL2 PHLDA3 USP28 SART1 MNAT1 GCLC CACNA1H IDS SPTBN4 SGCB TMTC3 STAT5B UNC119 ZNF275 KCNA1 GID8 MLYCD MDH2 USP47 GTF3C2 SLC39A14 MPLKIP DNAJC25 CXXC1 ARK2N CCDC24 ABHD3 PPM1A FAM120B COA5 UBR2 DBN1 DPY30 DYNC2LI1 NEBL WNK1 SIX2 KIF3C MAN1B1 SKAP1 SGTB MIEN1 CDK5 MSI1 CLTA SNRPN NAA25 UMPS WRNIP1 GLRX DCBLD1 DNAJB6 XPNPEP3 KCTD2 TRAPPC10 EIF2B1 CBFA2T2 ULK3 PHF23 OSBPL11 RNF141 PPRC1 MED10 LRRFIP2 EXOC6 NSD1 BRPF3 TXN ATRX TEX30 HLA-G CACFD1 DMXL1 LRRN2 ABHD14A ELAVL1 ELAVL3 CALM2 TTC9B VPS26B ABCA2 VPS4B COCH KLC3 MRPL4 ANO5 PSMA6 CIC STK24 CDC123 ARHGEF4 RBP1 ADGRB2 HEXD TMEM68 DCAF6 RAP1GAP PI4KA CSNK2B BTF3L4 ZNF322 TALDO1 GTF3C3 NSMAF ZNF714 PANK2 MGAT2 NCBP2 PRKCE FHOD3 SCAND1 PSMB4 TLE5 RPN1 AVL9 CGA SCYL2 SDHC DENND2C ADAR PLAAT3 MIB1 LRRC37B SAFB PHYH NDUFS5 TRAPPC11 ATP1B2 CALB2 DIS3L PEG10 NUBP1 PEX1 PLD3 NEUROD1 GNPTG PRIMPOL LSR UQCRQ HPRT1 UGCG GOT2 SENP6 MSH2 PRXL2B NHLRC2 TRRAP SHLD2 KLHL9 SMC5 GPD2 NFATC2IP USP2 TSLIG3C FAM117A SMKR1 UBE2G2 LRRC20 TSPO KATNAL1 FSAF1 ARHGAP5 BPTF CPEB3 MRPS15 TTC7B APMAP CHGA CMBL TIMP1 PDPK1 C1GALT1 DEGS1 CLDN7 SYN1 GNRHR TIMM17A MORN4 LY6H EHMT1 RIF1 ZMYM2 DDX17 NPDC1 ASS1 VPS33A EMC3 TRIM47 LPCAT1 CALY WAPL MTMR4 JAKMIP2 GTF2E2 ZNF24 LRP3 ARF1 SIRPA RAB27A MSANTD3 RPRD2 SORD PTRH1 AKAP11 E2F6 NEUROD4 CCZ1 MRPS34 KLHDC8A ZSWIM8 SC5D SCT RNF34 C8orf76 DARS1 LYSMD2 NNT LRRC34 SRSF6 PPIL6 MED25 PDE6D CDK16 ACAT2 PDHA1 WNK3 REEP2 CTXN1 TM7SF2 FOXK2 LRRC75A STX2 NIPA2 BRF1 ABCC5 MRNIP TERF1 SOWAHC MACROD1 IDNK BRD3 YEATS4 PSEN2 PBRM1 TMEM80 GSTT2B SOD1 JPH4 NEIL2 LGI1 PENK PDIA3 COIL APPBP2 TCTA BMPER TRAM1 PDLIM3 HIVEP3 MRPS30 NPEPPS DNAJC7 NENF EPG5 UBE2L3 KCNQ2 CBFB RWDD4 PRKACA NDUFS2 APTX CCNDBP1 INTS10 MTHFS CMYA5 ATP6V0D1 FAIM2 MRPL19 CPEB4 KDM5C TCTN2 GDAP2 TSTD1 PDZD8 SAMD8 CDK13 KAT7 ADCY2 GNG7 PI4K2A U2AF2 NDUFA13 STAMBP LGALSL XPA TASOR HRAS DOP1B SUZ12 PNMA8A APPL2 PPP1R7 XPO7 CPNE1 ARPC5 CRIPT HNRNPL ZNF84 SMIM10 ZFP91 AIP KLK11 CARD19 CDC25B MLXIP AKR7A2 FAM91A1 SERPINF1 CARNMT1 SOAT1 HINT2 TOMM22 SGPP1 PPIP5K2 NUDC ORMDL3 GATA3 CLCNKA TET2 CTBP1 CLIP3 LONP1 MYL12B QSOX2 LEMD3 ACADVL IPO5 NMRAL1 IDH3A PLIN5 CCDC146 IRF3 KIZ ITGB1BP1 PET117 TEX264 DHRS7 EEF1A2 HAGHL GTF2A2 PWWP2A GLT8D1 IFI27L2 VASH2 DDI2 ELOVL4 PPP1R37 MACROH2A2 COMTD1 ST3GAL4 SLC7A14 ANKRD13C TUNAR PIERCE1 HDIP1 MZF1 UNC79 CLXN LTBP3 PCLO ZNF148 SEC22C MRPS18B VEGFA FAM120A PPP1R35 PCM1 USF2 EAF1 WASHC3 AKR1B1 CLN8 CDC42BPA BABAM1 SPTSSA IPO9 ZNF717 PDS5A HACD3 DCAF10 PRPF8 EIF4G2 TSPAN2 TMEM59L RAD17 RBFA WDR48 TIMM44 PLXNA3 ZNF195 HMGN5 EID1 NIPSNAP1 ZNF721 PLGRKT FAM3A NFYB OSBPL9 SNX29 HSBP1 ADARB1 COBL OAT PRTFDC1 ETFA H1-0 HDGFL2 EIF2AK2 FBXO17 AAGAB PPFIA1 FAM184A CTBP2 SMARCD2 DIP2B AMN1 ADPRHL1 PTP4A2 PGM3 GGCT MARCHF7 ATP8A2 RPUSD3 OGDHL EIF4E3 TMEM127 SSTR2 ZNF641 VSIG10 ZNF793 RAB11FIP1 OPA1 MCCC2 DENND10 ZNF100 GDI1 TCEAL1 MRPS18A ZC3H18 PPP1R13L ZBED11 SNRPB DNASE2 CLOCK LSM6 CCDC12 URI1 HMGN2 DHX8 GNB1 CCAR1 TSR2 CLDN11 PDE12 MZT2A MTIF2 DNM1L RNF167 ESPN STK25 MED19 LRCH3 SYT11 GTF2H5 SNX12 KDM2A MRPL42 KPNA5 UBL7 PTRHD1 CHD7 PMF1 MTHFR RPF1 SUPT4H1 FBXO7 ARID4A POLR2J PRPF31 UGT2A1 WDFY2 C1orf56 COX11 CSAD UBN1 NCOR2 NDUFB10 BRSK2 EXOSC4 ZNF12 TMEM129 ATP5F1D GMEB1 GABRB3 RB1CC1 PHF20 MRPL16 FBXL20 NAA40 MLH3 ATP5ME ERI3 MTX3 SLC24A2 NDUFS6 DSTYK HCFC1 INTS11 CCDC90B EAPP CKAP5 GSS DYNLRB2 NT5C3B H2AC25 PSMC4 ZFAND3 MAPRE3 MRAP2 AFG3L2 ME1 SGPL1 AIMP1 TTC21B HYI SPAST DLD HDAC9 TSFM ATP5PB SAMM50 RLF TXNRD2 LRRC73 NDUFS4 EP400 METTL2A USP11 TPH1 EEA1 RHOT1 PPP6C KIFBP RNF157 POLDIP2 IGBP1 HMGB3 MEA1 WASL B3GALNT1 PIGT UBL4A DCP1B MSH6 PSME3IP1 TPP2 DYNLT2B JMY PRPSAP2 ENO2 MAST3 RSBN1L TMEM25 COX5A PRDX5 KLHL36 SAXO4 ZNF511 ROMO1 MICU2 ITPR1 MUC12 MACROD2 RAB39B ADNP2 GUSB VPS35 LUC7L TMEM61 VEGFB HNRNPC CABIN1 FBXO45 NPTX2 SLC12A5 GEN1 CLCC1 MTDH GOLM1 KIAA1191 TWF1 STXBP1 PRAF2 SEC11A MTF2 RASA1 FAM199X C5orf24 ANKRD11 LZIC P4HTM SMAD2 LPGAT1 AP1M1 SLC2A11 BFAR DYNC2I2 SIMC1 RCAN3 NONO NDRG3 PPME1 TAC4 CHST8 YAF2 C1QTNF4 RBX1 DHX57 MISP DNAJC16
